Paper: PMC8938515
Gene lists read by software from the paper's tables and supplementary files (Rummagene). Names were converted to human gene symbols, whatever the organism studied; row order is not kept.

Column: 41525_2022_287_MOESM2_ESM.xlsx-TableS1_S4-Unnamed_0
Caption: Gene list and coverage of the coding regions of the 315 recessive genes
Genes (312): HBA1, DCLRE1C, SMARCAL1, TFR2, FOLR1, VRK1, CLRN1, MOCS1, CHRNE, POMGNT1, HBB, FAH, GBE1, BBS12, COL27A1, SLC7A7, COL4A4, AGXT, XPC, RDH12, HOGA1, ACAD9, SLC12A6, CYP21A2, MOCS2, EYS, SGCA, SLC26A2, SPR, GAMT, GNPTAB, ASPA, DNAI2, SLC25A13, LIFR, TH, CAPN3, CPT2, ETFDH, DHDDS, HEXA, BCKDHB, OAT, MMAA, CHAT, PDSS2, AGPS, NDRG1, HAX1, EIF2B5, SLC17A5, ELP1, GBA1, BSND, MLC1, GATM, KCNJ11, HLCS, MTRR, PUS1, ERCC8, TTPA, AIRE, NDUFAF5, DLD, SLC12A3, HJV, HGSNAT, SGCB, PFKM, HFE, ALDH5A1, SMPD1, PDHB, PEX2, TMEM216, HEXB, GNE, SLC25A15, F5, TAT, BLM, DLAT, FANCG, PCBD1, NTRK1, MTR, POLG, GNS, ETFA, COL4A3, RARS2, PEX7, PC, PCCA, BCKDHA, FKTN, NR2E3, HMGCS2, COL7A1, SUMF1, PEX1, SLC37A4, BBS1, VPS13A, CUBN, MTHFR, GP9, TCIRG1, PYGM, HADHA, QDPR, FKRP, GLDC, ATM, GLB1, LPL, ASS1, CYP19A1, LAMA3, ETFB, MKS1, GFM1, PEX6, CYP1B1, USH2A, HMGCL, CDH23, NAGLU, PHGDH, DNAI1, PDHX, TSFM, EVC, NPC1, MCOLN1, CYP11B1, GALT, VPS13B, COQ9, SGSH, CPT1A, HYLS1, DBT, LAMA2, GCH1, F11, MTTP, MED17, DPYD, XPA, ACAT1, HPS3, HSD3B2, LHX3, SACS, DYSF, MPI, BTD, WNT10A, ASL, CLN5, GRHPR, CTSK, GLE1, ALMS1, FANCC, ACADS, ESCO2, GUSB, RPE65, AGA, PSAT1, RAPSN, SGCD, OPA3, TYMP, ACSF3, CFTR, PSPH, ZFYVE26, EVC2, CYP17A1, PROP1, RAB23, SLC4A11, DHCR7, ABCC8, ETHE1, CLN3, ABCB11, AMT, ADGRG1, PCDH15, RAG2, COQ2, MPV17, OXCT1, MAN2B1, HPS1, ADAMTS2, CTNS, TGM1, IDUA, CBS, GCDH, LCA5, LMBRD1, SLC19A3, ERCC6, MCCC2, USH1C, CLN6, ATP6V1B1, RPGRIP1L, PPT1, ACADVL, SLC26A4, BBS10, NDUFS6, CEP290, TRMU, SGCG, FANCA, PEX10, NAGS, GAA, ACADM, VSX2, TECPR2, DNAH5, SLC39A4, DOK7, MMACHC, PCCB, MESP2, BCS1L, NPC2, CERKL, F2, PEX12, ACOX1, IVD, NPHS2, MMADHC, MMAB, SEPSECS, NBN, GCSH, SMN1, ARSB, ALDH7A1, ADA, COQ8A, CIITA, HYAL1, GALK1, ALDH3A2, PMM2, PDSS1, MPL, HBA2, CRB1, GP1BA, ALPL, ALDOB, G6PC1, PKHD1, CLN8, AQP2, PLA2G6, VPS45, ARG1, NPHS1, ALG6, LRPPRC, ASNS, CNGB3, GALC, GNPTG, ATP7B, MMUT, MFSD8, SAMHD1, LAMB3, PTS, NEB, LOXHD1, STAR, AMN, AUH, LIPA, MYO7A, LAMC2, FH, LDLRAP1, HGD, GJB2, SLC22A5, ARSA, CYP11B2, BBS2, NT5C3A, AGL, PAH, PSAP, HSD17B4, TPP1, CPS1, MCCC1, GJB6, FAM161A

Column: 41525_2022_Article_287.nxml--Gene
Caption: indels and nine CNVs were classified as pathogenic or likely pathogenic (P/LP, Supplementary Data **2**)  Top 15 allele frequencies of pathogenic variants identified in the Southern Chinese populationsGJB2HBA1/HBA2SMN1GALCSLC25A13SLC26A4POLGHBBSLC22A5SLC25A20G6PCPAHATP7B
Genes (12): SMN1, GALC, SLC25A20, SLC22A5, SLC26A4, SLC25A13, G6PC1, HBB, PAH, GJB2, ATP7B, POLG

Column: 41525_2022_287_MOESM4_ESM.xlsx-summary-Unnamed_0
Caption: Comparison of genes with differences in carrier frequency in the Southern and Northern Chinese populations
Genes (161): ALDH7A1, CPT2, FKRP, PCDH15, DPYD, GLB1, AGPS, ACADS, ACSF3, TH, PCCB, ACADM, XPC, SLC7A7, HPS1, ALDOB, SLC39A4, NPHS2, ETFDH, GFM1, PPT1, RPGRIP1L, FANCA, MCCC2, ADGRG1, BSND, MCCC1, SLC25A13, ATP7B, BBS1, BTD, AIRE, GCSH, CERKL, HGD, PTS, ALG6, CLN6, MPV17, GALC, NPC1, CYP19A1, DBT, HMGCS2, F5, FAH, BCS1L, CYP1B1, WNT10A, MYO7A, CHRNE, NAGLU, MTTP, SLC17A5, ACAD9, AGXT, MMACHC, MPL, CEP290, COL4A3, GCDH, ALMS1, PYGM, HAX1, ERCC6, DYSF, FANCC, CDH23, TGM1, ALPL, HGSNAT, SLC4A11, GNPTG, CAPN3, IVD, ALDH3A2, PAH, COL7A1, CTNS, ASL, F11, ELP1, GNPTAB, LAMA3, HMGCL, AUH, POLG, CRB1, HEXB, SLC25A15, PEX7, ABCC8, LOXHD1, GRHPR, SGSH, VPS13A, TFR2, NPHS1, CFTR, TCIRG1, GNE, ARSA, DNAH5, SMPD1, PLA2G6, LAMC2, SMARCAL1, MFSD8, EVC2, SLC22A5, ADA, GJB2, HBA1, GBA1, BBS2, SLC12A3, MAN2B1, PMM2, ACAT1, TSFM, AGL, HBA2, GAA, QDPR, ERCC8, LAMB3, MTR, HLCS, EYS, BLM, MMUT, RDH12, STAR, IDUA, HPS3, VPS13B, PKHD1, SUMF1, DLD, PCCA, HOGA1, HBB, FAM161A, CNGB3, CYP17A1, SGCA, ATM, PEX1, RAPSN, ARG1, NEB, SLC26A4, G6PC1, SMN1, SLC26A2, MMAA, FKTN, USH2A, TPP1, ACADVL, PC

Column: 41525_2022_287_MOESM4_ESM.xlsx-south-genes
Caption: Comparison of genes with differences in carrier frequency in the Southern and Northern Chinese populations
Genes (146): GBA1, HBA2, NPHS2, AIRE, VPS13B, AGPS, ACSF3, SLC22A5, MPL, DNAH5, WNT10A, SGCA, LAMC2, MFSD8, CEP290, RPGRIP1L, HBB, CERKL, SLC17A5, EVC2, PCDH15, SLC12A3, SLC7A7, PC, ALDH7A1, HOGA1, CFTR, SLC39A4, PKHD1, CYP19A1, MMACHC, TFR2, PYGM, XPC, GAA, COL4A3, MYO7A, FANCC, PCCA, PEX1, CLN6, AGL, FANCA, QDPR, SLC25A13, PMM2, PLA2G6, NPHS1, MMUT, RAPSN, GCSH, TCIRG1, SMPD1, ETFDH, TSFM, ERCC6, CYP1B1, NAGLU, ADA, MPV17, GFM1, HGD, GCDH, ASL, ALMS1, IVD, DPYD, MAN2B1, DYSF, CTNS, HBA1, TGM1, GNPTG, MTR, PTS, ACADM, PEX7, IDUA, HPS1, CDH23, MCCC2, GLB1, ADGRG1, HAX1, STAR, USH2A, ALDH3A2, ATP7B, POLG, TH, CYP17A1, LAMB3, FAM161A, ACAD9, HGSNAT, BCS1L, ACADS, GALC, SLC4A11, ACAT1, ATM, GRHPR, HLCS, ALDOB, CPT2, GNPTAB, ACADVL, CNGB3, FKRP, SUMF1, ERCC8, ALG6, HMGCS2, SLC26A4, BLM, COL7A1, GJB2, FKTN, NEB, SLC25A15, BBS2, CRB1, MCCC1, SMARCAL1, NPC1, CAPN3, ARSA, CHRNE, G6PC1, DLD, GNE, LAMA3, ARG1, RDH12, AUH, MMAA, SMN1, EYS, PCCB, ALPL, F11, FAH, PAH, HPS3, BBS1, HEXB

Column: 41525_2022_287_MOESM4_ESM.xlsx-north-genes
Caption: Comparison of genes with differences in carrier frequency in the Southern and Northern Chinese populations
Genes (69): SLC26A4, HPS3, GALC, MAN2B1, DNAH5, GNPTAB, SMPD1, VPS13B, ACADVL, LAMC2, ERCC8, TPP1, CNGB3, ABCC8, PPT1, ATP7B, SGSH, DYSF, PAH, ELP1, DBT, STAR, PKHD1, SLC22A5, ARSA, NPC1, BSND, NPHS2, CEP290, ALMS1, F11, USH2A, MMUT, ETFDH, GCDH, MTTP, MMACHC, PTS, HMGCL, AGXT, NEB, PMM2, BTD, SLC25A13, PLA2G6, ALPL, GAA, GLB1, TFR2, HGD, SLC26A2, EVC2, ASL, F5, POLG, HBA1, HBA2, HGSNAT, LOXHD1, VPS13A, SLC39A4, ALDH7A1, TCIRG1, SLC12A3, GRHPR, SMN1, CAPN3, IDUA, GJB2

Column: 41525_2022_287_MOESM3_ESM.xlsx-SNV-Genes
Caption: List of pathogenic variants identified in the Southern Chinese populations
Genes (159): RPGRIP1L, CTNS, COL7A1, ALPL, PTS, SLC22A5, NEB, ASL, ERCC8, PCCB, MCCC1, PLA2G6, SLC25A15, F5, ARG1, NAGLU, HEXB, CAPN3, PMM2, BSND, HBB, ALMS1, ACAD9, WNT10A, GFM1, MAN2B1, SLC12A3, PC, GALC, GBA1, AGPS, HAX1, HGSNAT, ARSA, MFSD8, AGL, GCSH, XPC, TPP1, EYS, GJB2, MCCC2, AIRE, GAA, BTD, ALG6, FANCA, MMUT, MPV17, HPS3, EVC2, CFTR, CLN6, IDUA, AGXT, F11, CPT2, SMPD1, HGD, ERCC6, FAH, ALDH7A1, BCS1L, MYO7A, BBS1, DLD, NPHS1, LAMC2, GNPTAB, FKTN, SGCA, SGSH, GNE, SLC4A11, PEX1, ALDH3A2, QDPR, LAMB3, PCDH15, STAR, MTTP, IVD, USH2A, TFR2, MTR, ADGRG1, PKHD1, NPC1, NPHS2, CYP17A1, PYGM, DNAH5, TSFM, ELP1, ATP7B, MMACHC, ETFDH, CHRNE, VPS13A, HMGCL, BLM, TH, CRB1, HPS1, SMARCAL1, ACAT1, SLC26A2, CEP290, BBS2, RAPSN, ATM, DBT, FKRP, MPL, CERKL, FAM161A, GRHPR, PCCA, PEX7, PAH, GCDH, TGM1, ADA, ACADM, HOGA1, SLC17A5, DPYD, HMGCS2, SLC26A4, CYP1B1, SLC39A4, RDH12, ALDOB, CDH23, ACSF3, HLCS, CYP19A1, POLG, ACADS, COL4A3, FANCC, VPS13B, ABCC8, DYSF, SLC25A13, LAMA3, AUH, SLC7A7, HBA2, CNGB3, MMAA, GLB1, SUMF1, GNPTG, LOXHD1, G6PC1, PPT1, TCIRG1, ACADVL

Column: 41525_2022_287_MOESM3_ESM.xlsx-CNV-Genes
Caption: List of pathogenic variants identified in the Southern Chinese populations
Genes (5): DPYD, CLRN1, PEX7, GLDC, SMN1
